Source: Rummagene, which extracts columns of genes from supplementary tables. Genes are given as human symbols even where the study used another organism, and not in the table's order.

Genes (113): ABL1, ACVR1, AGO2, AKT1, AKT2, AKT3, ALK, ALOX12B, AMER1, ANKRD11, APC, AR, ARAF, ARID1A, ARID1B, ARID2, ARID5B, ASXL1, ASXL2, ATM, ATR, ATRX, AURKA, AURKB, AXIN1, AXIN2, AXL, B2M, BABAM1, BAP1, BARD1, BBC3, BCL10, BCL2, BCL2L1, BCL2L11, BCL6, BCOR, BIRC3, BLM, BMPR1A, BRAF, BRCA1, BRCA2, BRD4, BRIP1, BTK, CALR, CARD11, CARM1, CASP8, CBFB, CBL, CCND1, CCND2, CCND3, CCNE1, CD274, CD276, CD79A, CD79B, CDC42, CDC73, CDH1, CDK12, CDK4, CDK6, CDK8, CDKN1A, CDKN1B, CDKN2B, CDKN2C, CEBPA, CENPA, CHEK1, CHEK2, CIC, CREBBP, CRKL, CRLF2, CSDE1, CSF1R, CSF3R, CTCF, CTLA4, CTNNB1, CUL3, CXCR4, CYLD, CYSLTR2, DAXX, DCUN1D1, DDR2, DICER1, DIS3, DNAJB1, DNMT1, DNMT3A, DNMT3B, DOT1L, DROSHA, DUSP4, E2F3, EED, EGFL7, EGFR, EIF1AX, EIF4A2, EIF4E, ELF3, EP300, EPAS1, ZNF608
Column: Table1.XLSX-Supplementary_Table_2-Supplemantary_Table_2_Lymphoma-related_571_gene_list
Caption: Click here for additional data file

Genes (114): ABRAXAS1, CCNQ, EPCAM, EPHA3, EPHA5, EPHA7, EPHB1, ERBB2, ERBB3, ERBB4, ERCC2, ERCC3, ERCC4, ERCC5, ERF, ERG, ERRFI1, ESR1, ETV1, ETV6, EZH1, EZH2, FANCA, FANCC, FAT1, FBXW7, FGF19, FGF3, FGF4, FGFR1, FGFR2, FGFR3, FGFR4, FH, FLCN, FLT1, FLT3, FLT4, FOXA1, FOXL2, FOXO1, FOXP1, FUBP1, FYN, GATA1, GATA2, GATA3, GLI1, GNA11, GNAQ, GNAS, GPS2, GREM1, GRIN2A, GSK3B, H1-2, H2BC5, H3-3A, H3-3B, H3-4, H3-5, H3C1, H3C10, H3C11, H3C12, H3C13, H3C14, H3C2, H3C3, H3C4, H3C6, H3C7, H3C8, HGF, HLA-A, HLA-B, HNF1A, HOXB13, HRAS, ICOSLG, ID3, IDH1, IDH2, IFNGR1, IGF1, IGF1R, IGF2, IKBKE, IKZF1, IL10, IL7R, INHA, INHBA, INPP4A, INPP4B, INPPL1, INSR, IRF4, IRS1, IRS2, JAK1, JAK2, JAK3, JUN, KDM5A, KDM5C, KDM6A, KDR, KEAP1, KIT, KLF4, KMT2A, KMT2B, TENT5C
Column: Table1.XLSX-Supplementary_Table_2-Unnamed_1
Caption: Click here for additional data file

Genes (114): KMT2C, KMT2D, KNSTRN, KRAS, LATS1, LATS2, LMO1, LYN, MALT1, MAP2K1, MAP2K2, MAP2K4, MAP3K1, MAP3K13, MAP3K14, MAPK1, MAPK3, MAPKAP1, MAX, MCL1, MDC1, MDM2, MDM4, MED12, MEF2B, MEN1, MET, MGA, MITF, MLH1, MPL, MRE11, MSH2, MSH3, MSH6, MSI1, MSI2, MST1, MST1R, MTOR, MUTYH, MYC, MYCL, MYCN, MYD88, MYOD1, NBN, NCOA3, NCOR1, NEGR1, NF1, NF2, NFE2L2, NFKBIA, NKX2-1, NKX3-1, NOTCH1, NOTCH2, NOTCH3, NOTCH4, NPM1, NRAS, NSD1, NTHL1, NTRK1, NTRK2, NTRK3, NUF2, NUP93, PAK1, PAK5, PALB2, PARP1, PAX5, PBRM1, PDCD1, PDCD1LG2, PDGFRA, PDGFRB, PDPK1, PGR, PHOX2B, PIK3C2G, PIK3C3, PIK3CA, PIK3CB, PIK3CD, PIK3CG, PIK3R1, PIK3R2, PIK3R3, PIM1, PLCG2, PLK2, PMAIP1, PMS1, PMS2, PNRC1, POLD1, POLE, PPARG, PPM1D, PPP2R1A, PPP4R2, PPP6C, PRDM1, PRDM14, PREX2, PRKAR1A, PRKCI, PRKD1, PRKN, PTCH1, PTEN
Column: Table1.XLSX-Supplementary_Table_2-Unnamed_2
Caption: Click here for additional data file

Genes (114): COP1, ELOC, KMT5A, PTP4A1, PTPN11, PTPRD, PTPRS, PTPRT, RAB35, RAC1, RAC2, RAD21, RAD50, RAD51, RAD51B, RAD51C, RAD51D, RAD52, RAD54L, RAF1, RARA, RASA1, RB1, RBM10, RECQL, RECQL4, REL, RET, RHEB, RHOA, RICTOR, RIT1, RNF43, ROS1, RPS6KA4, RPS6KB2, RPTOR, RRAGC, RRAS, RRAS2, RTEL1, RUNX1, RXRA, RYBP, SDHA, SDHAF2, SDHB, SDHC, SDHD, SESN1, SESN2, SESN3, SETD2, SF3B1, SH2B3, SH2D1A, SHOC2, SHQ1, SLX4, SMAD2, SMAD3, SMAD4, SMARCA4, SMARCB1, SMARCD1, SMO, SMYD3, SOCS1, SOS1, SOX17, SOX2, SOX9, SPEN, SPOP, SPRED1, SRC, SRSF2, STAG2, STAT3, STAT5A, STAT5B, STK11, STK40, SUFU, SUZ12, SYK, TAP1, TAP2, TBX3, TCF3, TCF7L2, TEK, TERT, TET1, TET2, TGFBR1, TGFBR2, TMEM127, TMPRSS2, TNFAIP3, TNFRSF14, TOP1, TP53, TP53BP1, TP63, TRAF2, TRAF7, TSC1, TSC2, TSHR, U2AF1, UPF1, VEGFA, WHR1
Column: Table1.XLSX-Supplementary_Table_2-Unnamed_3
Caption: Click here for additional data file

Genes (113): ACTB, ACVR1B, ARFRP1, BCL2L2, BCLAF1, BCORL1, BTG1, BTG2, CD22, CD36, CD58, CD70, CDKN2A, CHD2, CIITA, CTNNA1, CUL4A, CYP17A1, DDR1, DDX3X, DTX1, DUSP2, EBF1, EGR2, EMSY, EPHB4, FANCG, FANCL, FAS, FGF10, FGF12, FGF14, FGF23, FGF6, GABRA6, GATA4, GATA6, GID4, GNA13, GRM3, H1-4, H2AC21, HDAC1, HSD3B1, IGLL5, IKBKB, IRF2, IRF8, ITPKB, KEL, KIR2DL1, KLHL6, KRT20, LRRN3, LTK, MAF, MAPK7, MERTK, MKNK1, MPEG1, MTAP, MYCL, MYOM2, NCOR2, NFKBIE, NRXN3, NSD2, NSD3, NT5C2, P2RY8, PARP2, PARP3, PCLO, PDK1, PIK3C2B, POSTN, POT1, PPP2R2A, PTPN6, PTPRO, QKI, RAG1, RAG2, RIPK1, ROBO2, SAMHD1, SGK1, SIN3A, SLITRK3, SNCAIP, STAT6, TBL1XR1, TGM7, TIPARP, TLDC2, TMSB4X, TYK2, TYRO3, UBE2A, VHL, VTCN1, WT1, WWTR1, XIAP, XPO1, XRCC2, YAP1, YES1, ZFHX3, ZFP36L1, ZMYM3, ZNF217, ZNF703
Column: Table1.XLSX-Supplementary_Table_2-Unnamed_4
Caption: Click here for additional data file

Genes (5): CD79B, CDKN2A, KMT2D, MYD88, PIM1
Column: Table1.XLSX-Supplemenatry_Table_3-Unnamed_8
Caption: Click here for additional data file

Paper: PMC9133733
